Paper: PMC5438709
Gene lists read by software from the paper's tables and supplementary files (Rummagene). Names were converted to human gene symbols, whatever the organism studied; row order is not kept.

Column: oncotarget-08-29028.nxml--Gene_symbol
Caption: and perineural invasion in this analysis. The top 50 genes are listed in Table **2**  Top 50 genes with positive coefficient toward advanced T stage, N stage, and perineural invasionCELSR1PLXNA1AHNAK2LAMA5RNF157-AS1LOC728643TRIM29---CPCACNG4FOXJ1ANXA8SCELIL20RBANXA8L1PACSIN3NUP210RARGMTSS1LANXA8L2KCTD15ZNF55003-SepIGFBP3NMURPGRIP1LMUC16SFTA2OBSL1DUSP7SLC25A12CYP24A1PLAG1TBL1XTP63PTPRUTMEM194BZNF772CYP27C1ZNF211SRGAP2BDSC3KRT4TRPV4
Genes (39): CELSR1, MUC16, AHNAK2, LAMA5, ANXA8, DSC3, PTPRU, RARG, KCTD15, NUP210, TRIM29, DUSP7, NEMP2, PLAG1, PLXNA1, IGFBP3, CYP27C1, SLC25A12, ZNF211, OBSL1, KRT4, CP, MTSS2, CYP24A1, FOXJ1, TRPV4, SFTA2, IL20RB, CACNG4, SRGAP2B, RPGRIP1L, TBL1X, TP63, ZNF772, NMU, PACSIN3, SCEL, ANXA8L1, ZNF550

Column: oncotarget-08-29028-s002.docx-0-Gene_symbol
Caption: 113 genes had a log2 ratio >0. The top 50 genes are listed in **Supplementary Table 1**
Genes (42): PTPRU, NUAK1, CNN3, PTPN13, AKT3, ASPN, SRPX2, TLCD5, FGF2, EFEMP1, SRGAP2B, CLIP4, RIPOR1, MYH10, ZNF772, RAB12, HDGFL3, SLC39A10, NAP1L1, FLNA, VCAN, RDX, DCBLD2, PLS3, DZIP1, EVC, SEMA3A, C1S, C1R, RBMS1, ARHGEF25, PKD2, GSTT2, FAM171B, PRELP, CD109, LARP6, SRGAP2, LTBP3, HTRA1, SLC25A12, FN1
